Source: Rummagene, which extracts columns of genes from supplementary tables. Genes are given as human symbols even where the study used another organism, and not in the table's order.

Genes (27): ANPEP, CD14, CD163, CD163L1, CD247, CD300E, CD59, CD9, CD99, CDH1, CR2, FCAR, FCGR3A, FCRL5, IGF2R, IGLL1, ITGA2B, ITGAX, ITGB1, ITGB2, ITGB3, LRP1, NRP1, SELL, SLC4A1, TNFRSF8, VCAM1
Column: ijms-22-04311.nxml--Gene_Name
Caption: Table S1, and 27 clusters of differentiation (CD) proteins were identified in both fractions (**Table 1**)  The 27 CD markers identified in the 4-cycle EV fractionCD300EANPEPCD9SLC4A1CD59NRP1IGF2RCD163L1CD247FCGR3AITGB3SELLCD14CD163IGLL1ITGA2BLRP1CD99CDH1ITGAXITGB1ITGB2FCARFCRL5CR2TNFRSF8VCAM1

Paper: PMC8122279
